Paper: PMC8071946
Source: Rummagene, which extracts columns of genes from supplementary tables. Genes are given as human symbols even where the study used another organism, and not in the table's order.

Column: fpsyg-12-658430.nxml--Unnamed_0
Caption: between each factor and the total score was higher than that between each factor (**Table 4**)  The correlation between the scores of factors and the total score of the CSEFHQ (N = 696)F2F3F4F5F6F7F8F9CSEFHQ
Genes (7): ATP5PF, F2, F3, F5, F7, F8, F9
